Paper: PMC11176658
Gene lists read by software from the paper's tables and supplementary files (Rummagene). Names were converted to human gene symbols, whatever the organism studied; row order is not kept.

Column: mmc2.xlsx-Sheet1-Table_S1_RNA-seq_analysis_of_chemotherapy-damaged_organoids
Genes (221): H1-0 UBE2J1 FEM1B TMEM106B ADGRF4 ATN1 NSRP1 TTC27 PAQR8 SNRNP48 KIF3C BZW1 RBM41 UBR7 BAX RAP1A C4orf36 ZFYVE27 PRPF31 GDF15 CYP2R1 MRPL41 INKA2 PLEKHB1 GATA6 RGS3 JADE3 SMAD7 CACNA2D2 LYNX1 MTHFSD PHF3 DDB2 RPS6KA5 ZNF232 MTNAP1 FNDC4 RIC1 DENND2D UGGT2 EFHC1 CLDN2 ZFAND2B XRCC6 ITGA1 CEP95 RPS11 FAM120A SNX14 DHRS7B RWDD2B ZFHX3 TYMS CCM2 HAUS2 CYP4F3 TUBA4A OFD1 COIL TIMM8A CEP70 NLRX1 ANXA13 KDM3B TUBB6 ZNF440 SANBR GTF2A2 SLC2A8 DENND4B PTGR2 DRAP1 CFAP97 ZFYVE19 ITSN1 PLAAT3 RAD51C DNAJC4 DSC3 AP3S2 RYBP TP53INP1 TRAPPC13 MYLK LRRC37B GPR39 CCL2 RAB33B ATF3 FKBP14 IGFBP6 TNS4 BRPF3 FAM111A SLC25A17 CENPW FASTK PIPOX OAS2 PTPN1 TXNL4B MPRIP RXYLT1 PES1 ZNF613 TSHZ1 SLIRP PHLDA3 BORCS8 PPP1R1B BACE1 FOXO3B ATP11C DCUN1D5 GALNT10 GADD45A PDX1 UMAD1 GRHL2 EFTUD2 RPUSD1 SNX16 ATOSB MED1 SEMA7A AEN NREP MECR AKIRIN2 DCXR VIL1 FN3KRP SNAI2 BICRA AXL SPATA6 FPGT MSL3 HBEGF TAF9B NAT9 ATP23 CPSF3 PGGHG ITGAV RRM2B SCAMP4 TNFRSF9 MDM2 SPECC1L SAMD15 IFT54 RELL2 SLC40A1 THBS3 TMOD2 SOAT1 HMMR FGD6 ZNF260 PPP1R14D ZNF280C DCBLD1 WRN PTPRF COA3 RDX SCYL3 HNRNPA3 FAM217B TOP3B CYP1A1 DDX55 ZBTB12 GCA EGR1 CSNK2B NIPAL2 DHRS13 SLC35B1 PAIP2B NGDN H2AC20 TTBK2 PARP2 RRM2 FHDC1 KGD4 NIPSNAP3A FBXL16 CDKN2C UNC5B COPS5 SHTN1 ABR PLD6 PTP4A1 FLRT3 OSGIN2 AGA FGFR1OP2 ZRSR2 THBS1 RELT NLRC5 CHD6 CSTF2T EIF3D IBA57 CCT6A TRIM29 ARID2 PRR36 EHD4 QSOX2 SH3BP2 TFPI SFRP5 PKMYT1 HYCC2 LAPTM4B

Column: mmc2.xlsx-Sheet1-Unnamed_1
Genes (221): FASTK RRM2 OFD1 SNX14 FAM120A TXNL4B SLC25A17 TSHZ1 NSRP1 FN3KRP ITGAV PLD6 PPP1R1B FGFR1OP2 NGDN PAIP2B ATOSB NAT9 CHD6 LAPTM4B ZNF232 CSNK2B CLDN2 FGD6 TNFRSF9 PARP2 MDM2 IBA57 DCUN1D5 SHTN1 NLRX1 HNRNPA3 EHD4 CDKN2C RXYLT1 BACE1 UNC5B RIC1 DRAP1 CEP70 RAP1A KGD4 SCAMP4 SMAD7 GRHL2 XRCC6 WRN CENPW DDB2 MRPL41 TP53INP1 TAF9B AEN OSGIN2 BRPF3 CCM2 ZNF488 SNX16 SLC35B1 KDM3B KIF3C RPS11 GTF2A2 RPS6KA5 DDX55 COIL ZRSR2 DENND4B SLC2A8 RAB33B PTGR2 TNS4 QSOX2 ZNF440 SEMA7A TMOD2 RAD51C FBXL16 SPECC1L CYP1A1 PTPRF PAQR8 SLIRP LRRC37B TOP3B PDX1 MED1 CEP95 ATP23 NREP EIF3D GALNT10 TRIM29 PLAAT3 THBS1 ABR PLEKHB1 RBM41 TYMS CYP2R1 AXL DCXR FAM217B ARID2 OAS2 ATN1 MECR ITSN1 SH3BP2 EFHC1 ZFYVE19 CYP4F3 PKMYT1 PES1 MPRIP EFTUD2 SOAT1 DHRS7B CFAP97 MTHFSD SANBR PTPN1 ZNF280C TTC27 ZNF613 TUBA4A UBE2J1 FPGT AKIRIN2 RELL2 ITGA1 ANXA13 UBR7 VIL1 HYCC2 ZFYVE27 DCBLD1 AGA DSC3 FHDC1 SFRP5 EGR1 DENND2D FLRT3 SAMD15 COA3 SEC22B SLC40A1 CSTF2T HAUS2 NLRC5 IFT54 FNDC4 FEM1B GATA6 SPATA6 GDF15 CCL2 INKA2 HBEGF RRM2B TMEM106B TXNIP TIMM8A TFPI AP3S2 RWDD2B THBS3 DNAJC4 ATF3 HMMR PTP4A1 ZNF260 CACNA2D2 PRPF31 FOXO3B TRAPPC13 COPS5 ZBTB12 RPUSD1 MSL3 BICRA LYNX1 DHRS13 BZW1 H1-0 FKBP14 GPR39 ADGRF4 RGS3 MYLK CPSF3 ZFHX3 ZFAND2B GCA SNRNP48 NIPAL2 ATP11C IGFBP6 NIPSNAP3A PPP1R14D TUBB6 UGGT2 PHF3 BORCS8 RDX RYBP TTBK2 JADE3 SCYL3 FAM111A CCT6A UMAD1 H2AC20 PIPOX PGGHG SNAI2 GADD45A BAX PHLDA3 RELT
